Paper: PMC13702175
Source: Rummagene, which extracts columns of genes from supplementary tables. Genes are given as human symbols even where the study used another organism, and not in the table's order.

Column: v1.xml-Table_2-Gene
Genes (16): CHST3, COL4A5, CPM, EREG, FZD10, HOXC10, KCNQ1, MAOA, MUC5AC, NMNAT2, PITX1, PLEK2, PSPH, RNF128, TNNC1, TSPYL5
